Gene lists read by software from the paper's tables and supplementary files (Rummagene). Names were converted to human gene symbols, whatever the organism studied; row order is not kept.

Genes (6): COL1A1, COL1A2, FN1, GAPDH, ITGA1, ITGB1
Column: Table2.DOCX-0-Primer
Caption: Click here for additional data file

Paper: PMC9193966
